Source: Rummagene, which extracts columns of genes from supplementary tables. Genes are given as human symbols even where the study used another organism, and not in the table's order.

Genes (19): B4GALNT2 CYP11A1 CYP17A1 CYP19A1 FOXL2 GATA4 GNRHR GSTA1 GSTA2 HPGD HSD17B1 HSD3B2 NR5A1 PPIG RSPO1 STAR WNT4 WNT6 WT1
Column: 13048_2023_Article_1264.nxml--Primer_Name
Caption: containing forward and reverse primers (Metabion, Planegg, Germany) (primer sequences are listed in Table **2**)  RT-qPCR primer pair sequencesNR5A1GATA4WT1FOXL2WNT4RSPO1STARCYP11A1CYP17A1CYP19A1HPGDHSD3B2HSD17B1GSTA1GSTA2WNT6B4GALNT2GNRHRPPIG

Paper: PMC10510196
